Paper: PMC9196063
Source: Rummagene, which extracts columns of genes from supplementary tables. Genes are given as human symbols even where the study used another organism, and not in the table's order.

Column: cbm-19-707.nxml--Gene_symbol
Caption: **Table 4**  Likely pathogenic germline mutations identified in this studyEPCAMBRIP1APCMSH6TP53PMS2MSH2AXIN2MLH1RAD50ATMNBNNTRK1MUTYHBLMSDHBCHEK2PALB2NF1RAD51DEXT2SDHAMRE11A
Genes (23): SDHB, MUTYH, MLH1, RAD51D, PALB2, MSH2, PMS2, MRE11, NBN, MSH6, AXIN2, NF1, NTRK1, EXT2, ATM, APC, BRIP1, BLM, SDHA, RAD50, CHEK2, TP53, EPCAM
